Paper: PMC12311925
Source: Rummagene, which extracts columns of genes from supplementary tables. Genes are given as human symbols even where the study used another organism, and not in the table's order.

Column: vdaf159_suppl_supplementary_table_1.xlsx-Sheet1-Gene_Chromosome
Genes (15): APC CCND1 EGFR ERBB3 FBXW7 FGFR1 FGFR3 MSH6 MYCN PIK3R1 PTEN RB1 SMAD4 SMARCB1 TP53
